Paper: PMC3803853
Gene lists read by software from the paper's tables and supplementary files (Rummagene). Names were converted to human gene symbols, whatever the organism studied; row order is not kept.

Column: pone.0078054.nxml--Human
Caption: of the genes associated with eye development have been found in both the samples (**Table 1**)  Selected Nautilus or squid eye-related contigs having best hits with their Human or Drosophila homologues divided based on their functionOTX2MAB21L2PBX1AP2B1VPS28-BBS2TTC8AHI1KIF3ACETN3OCRLUSH1G
Genes (14): VAX1 NPHP4 AP1G1 DNAJC6 SOX2 CEP290 MAK CEP95 BBS4 USH1C VPS18 SIX3 IFT140 PFDN5

Column: pone.0078054.nxml--Drosophila
Genes (14): PAX6 PROM1 AP1B1 IQCB1 ADGRV1 IFT57 CETN2 MKKS IFT52 NR2E1 VPS16 NPHP1 AP1M1 TFAP2A

Column: pone.0078054.nxml--Unnamed_3
Genes (11): PAX2 IFT88 MITF AP3D1 MYO7A ARFGAP2 NPHP3 BBS1 MEIS1 RPGRIP1 WHRN

Column: pone.0078054.nxml--Unnamed_4
Genes (12): KIF3A AHI1 TTC8 CETN3 USH1G BBS2 VPS28 AP2B1 OTX2 MAB21L2 OCRL PBX1

Column: pone.0078054.s003.xlsx-TableS3-Gene_name
Caption: and squid transcriptomes that have hits with the same Human and Drosophila gene homologue (**Table S3**)  Potential candidate gene pairs for lens evolution in squid. (XLSX)  Click here for additional data file
Genes (26): RDX ABI2 LRBA RAPGEF2 PTPN11 CTNNB1 ZEB1 MYO7A TRAF4 NR2F1 ARID1B CAP1 DVL3 AP1M1 NCSTN SSH2 CD2BP2 GRHL2 TOPORS ATP6V0A1 PPP2CA RBBP6 SPTBN1 SRF SLC35D1 JADE1

Column: pone.0078054.s002.xlsx-TableS2-Gene_name
Caption: as seen in the work flow in Figure 1. The results are summarized in **Table S2**  Nautilus and squid eye-related genes as found by comparisons with Human and Drosophila homologues. (XLSX)  Click here for additional data file
Genes (299): NF2 RAB18 CANX PDZD2 ALDH1A2 CASP2 FKBP8 MKKS VAV1 PTCH1 BMPR1B RBPJ HPS1 BBS1 SMO MAK ATXN1 NR2F2 IQCB1 OCRL PPM1B SH3KBP1 RD3 ATP6V0A1 SBNO1 CRY1 ATM NR2E1 ROBO1 ELP3 GRB2 PPM1A MAX BARHL1 SMOC1 RAB3GAP1 RDH10 TBX3 ZEB1 ARPC1A USH1C SAMD10 RERE AP1G1 DNAJC6 TRAF4 AP1M1 FGFR3 RPS6KA1 AP1B1 SMAD3 UNK RDH12 LRRC1 SMAD6 AHI1 G2E3 SIX3 GDF11 CAMKMT CETN2 SSH2 OTX2 CHN1 TCF3 RALA WNT2 PTPRD TSC22D3 TSC22D1 SCRIB CAP1 RAPGEF2 ADGRV1 PTPN11 RARG PKNOX1 MFN2 LIMK2 GNAQ SOCS4 FRS2 FOSL1 CLCN2 YY1 TUB PPP2R3A GCH1 CLK2 SKI RPGR MLF1 SOCS6 BLOC1S1 CRYAB ETV6 TFAP2A ROBO2 DVL3 CEP95 AP2B1 VPS18 NRAS CASP7 RPS6KA3 DNM3 APC KIRREL1 WNT7A RPGRIP1 LATS1 NPHP1 KMT2C PPP2CA PBX1 TWSG1 STAT5B CUL3 NIPBL BRAF ARFGAP2 PPFIA1 CSNK2A1 BAK1 PHLPP2 CYP1A1 SOD1 NF1 RABGEF1 GPC6 MAB21L2 LRP4 LRP6 SLC24A1 SMAD5 AGTPBP1 HDAC1 VAX1 TXNDC17 ELOVL4 MED13 GLI3 WASF3 ASTE1 ETS1 PAX6 PFDN5 CLTC HIF1A AP3D1 UBE2N NOS1 IPO7 BAX CIC BIRC2 MED1 BBS4 ACVR2B GATA3 DLG1 PTPRR NPHP4 LHX1 UBR5 ANKRD17 ERCC6 IFT52 KIF3A PARD3 KCNN2 LPCAT1 FZD1 VPS16 PRUNE1 RS1 FOXP2 LRP5 G3BP2 ZNF569 TGFBR1 SNW1 RDX FOS SAMD12 MED12L EPHB1 CYP1B1 TTC8 JMJD6 GPC5 CNKSR2 WHRN DIXDC1 NMNAT1 ABI2 COPS8 VPS28 PAX2 GAK ARID1B WWC2 LIN52 FRMD6 IFT140 TDRD7 JUN HOOK3 NSMAF NPHP3 USH1G NTN1 PPFIA2 GDA CD2BP2 DNM1 PLCB4 XDH STK3 BMP7 SHANK2 COPS5 SOX2 ATXN2L MAP3K1 PRIM2 SLC35D1 BMP3 PIAS2 PAFAH1B1 ANKHD1 HS3ST3A1 LRBA HRAS TOPORS RBBP6 ECD CETN3 SIAH1 VPS33B EXOC3 SHROOM2 COPS4 ACHE PROM1 TBL1XR1 VIM DGKB DGKI LMNA CDC73 RPGRIP1L IFT122 RAB27A PRKCI WNT5B SPTBN1 SAV1 BMP4 MAPK3 SP3 NAPA ROS1 BBS2 ARFGAP3 EYA4 TEAD1 MYO7A NCSTN ZFP2 GRHL2 CBFB RASA3 ACVR1 HIPK2 RREB1 BMPR2 SRF IFT88 HIVEP1 WDFY3 MPDZ DLL1 MEIS1 CTNNB1 VAV2 KMO PPP1R12A CEP290 FZD4 FZR1 TSC22D4 AXIN1 NR2F1 MITF WLS RIC1 JADE1 IFT57
